Gene lists read by software from the paper's tables and supplementary files (Rummagene). Names were converted to human gene symbols, whatever the organism studied; row order is not kept.

Genes (9): MC3R MC5R SP1 SP2 SP3 SP4 SP5 SP6 TFPT
Column: fchem-05-00085.nxml--Samples
Caption: Table **4**  Contents of ergosterol in different parts and batches of G. lucidum preparationsFB1FB2FB3MC1MC2MC3SP1SP2SP3SP4SP5SP6

Paper: PMC5670154
